Source: Rummagene, which extracts columns of genes from supplementary tables. Genes are given as human symbols even where the study used another organism, and not in the table's order.

Genes (25): ACTB, CD274, CDX2, CEBPB, COL10A1, COL1A1, COL1A2, COL2A1, FOXF1, HAND2, HOXB2, HOXB5, HOXB8, IDO1, IRX3, ISL1, MEOX1, MMP13, NKX2-5, PAX3, PHOX2B, PITX1, PPARG, RUNX2, SOX9
Column: mmc1.pdf-7-Gene_name

Paper: PMC12803943
